Paper: PMC13367315
Source: Rummagene, which extracts columns of genes from supplementary tables. Genes are given as human symbols even where the study used another organism, and not in the table's order.

Column: cd-25-1735_supplementary_table_1_-_7_suppst1.xlsx-Supp_Table3-Unnamed_3
Genes (468): ABL1, ABRAXAS1, ACVR1, AGO2, AKT1, AKT2, AKT3, ALK, ALOX12B, AMER1, ANKRD11, APC, AR, ARAF, ARID1A, ARID1B, ARID2, ARID5B, ASXL1, ASXL2, ATM, ATR, ATRX, AURKA, AURKB, AXIN1, AXIN2, AXL, B2M, BABAM1, BAP1, BARD1, BBC3, BCL10, BCL2, BCL2L1, BCL2L11, BCL6, BCOR, BIRC3, BLM, BMPR1A, BRAF, BRCA1, BRCA2, BRD4, BRIP1, BTK, CALR, CARD11, CARM1, CASP8, CBFB, CBL, CCND1, CCND2, CCND3, CCNE1, CCNQ, CD274, CD276, CD79A, CD79B, CDC42, CDC73, CDH1, CDK12, CDK4, CDK6, CDK8, CDKN1A, CDKN1B, CDKN2A, CDKN2B, CDKN2C, CEBPA, CENPA, CHEK1, CHEK2, CIC, COP1, CREBBP, CRKL, CRLF2, CSDE1, CSF1R, CSF3R, CTCF, CTLA4, CTNNB1, CUL3, CXCR4, CYLD, CYSLTR2, DAXX, DCUN1D1, DDR2, DICER1, DIS3, DNAJB1, DNMT1, DNMT3A, DNMT3B, DOT1L, DROSHA, DUSP4, E2F3, EED, EGFL7, EGFR, EIF1AX, EIF4A2, EIF4E, ELF3, ELOC, EP300, EPAS1, EPCAM, EPHA3, EPHA5, EPHA7, EPHB1, ERBB2, ERBB3, ERBB4, ERCC2, ERCC3, ERCC4, ERCC5, ERF, ERG, ERRFI1, ESR1, ETV1, ETV6, EZH1, EZH2, FANCA, FANCC, FAT1, FBXW7, FGF19, FGF3, FGF4, FGFR1, FGFR2, FGFR3, FGFR4, FH, FLCN, FLT1, FLT3, FLT4, FOXA1, FOXL2, FOXO1, FOXP1, FUBP1, FYN, GATA1, GATA2, GATA3, GLI1, GNA11, GNAQ, GNAS, GPS2, GREM1, GRIN2A, GSK3B, H1-2, H2BC5, H3-3A, H3-3B, H3-4, H3-5, H3C1, H3C10, H3C11, H3C12, H3C13, H3C14, H3C2, H3C3, H3C4, H3C6, H3C7, H3C8, HGF, HLA-A, HLA-B, HNF1A, HOXB13, HRAS, ICOSLG, ID3, IDH1, IDH2, IFNGR1, IGF1, IGF1R, IGF2, IKBKE, IKZF1, IL10, IL7R, INHA, INHBA, INPP4A, INPP4B, INPPL1, INSR, IRF4, IRS1, IRS2, JAK1, JAK2, JAK3, JUN, KDM5A, KDM5C, KDM6A, KDR, KEAP1, KIT, KLF4, KMT2A, KMT2B, KMT2C, KMT2D, KMT5A, KNSTRN, KRAS, LATS1, LATS2, LMO1, LYN, MALT1, MAP2K1, MAP2K2, MAP2K4, MAP3K1, MAP3K13, MAP3K14, MAPK1, MAPK3, MAPKAP1, MAX, MCL1, MDC1, MDM2, MDM4, MED12, MEF2B, MEN1, MET, MGA, MITF, MLH1, MPL, MRE11, MSH2, MSH3, MSH6, MSI1, MSI2, MST1, MST1R, MTOR, MUTYH, MYC, MYCL, MYCN, MYD88, MYOD1, NBN, NCOA3, NCOR1, NEGR1, NF1, NF2, NFE2L2, NFKBIA, NKX2-1, NKX3-1, NOTCH1, NOTCH2, NOTCH3, NOTCH4, NPM1, NRAS, NSD1, NSD2, NSD3, NTHL1, NTRK1, NTRK2, NTRK3, NUF2, NUP93, PAK1, PAK5, PALB2, PARP1, PAX5, PBRM1, PDCD1, PDCD1LG2, PDGFRA, PDGFRB, PDPK1, PGR, PHOX2B, PIK3C2G, PIK3C3, PIK3CA, PIK3CB, PIK3CD, PIK3CG, PIK3R1, PIK3R2, PIK3R3, PIM1, PLCG2, PLK2, PMAIP1, PMS1, PMS2, PNRC1, POLD1, POLE, PPARG, PPM1D, PPP2R1A, PPP4R2, PPP6C, PRDM1, PRDM14, PREX2, PRKAR1A, PRKCI, PRKD1, PRKN, PTCH1, PTEN, PTP4A1, PTPN11, PTPRD, PTPRS, PTPRT, RAB35, RAC1, RAC2, RAD21, RAD50, RAD51, RAD51B, RAD51C, RAD51D, RAD52, RAD54L, RAF1, RARA, RASA1, RB1, RBM10, RECQL, RECQL4, REL, RET, RHEB, RHOA, RICTOR, RIT1, RNF43, ROS1, RPS6KA4, RPS6KB2, RPTOR, RRAGC, RRAS, RRAS2, RTEL1, RUNX1, RXRA, RYBP, SDHA, SDHAF2, SDHB, SDHC, SDHD, SESN1, SESN2, SESN3, SETD2, SF3B1, SH2B3, SH2D1A, SHOC2, SHQ1, SLX4, SMAD2, SMAD3, SMAD4, SMARCA4, SMARCB1, SMARCD1, SMO, SMYD3, SOCS1, SOS1, SOX17, SOX2, SOX9, SPEN, SPOP, SPRED1, SRC, SRSF2, STAG2, STAT3, STAT5A, STAT5B, STK11, STK40, SUFU, SUZ12, SYK, TAP1, TAP2, TBX3, TCF3, TCF7L2, TEK, TENT5C, TERT, TET1, TET2, TGFBR1, TGFBR2, TMEM127, TMPRSS2, TNFAIP3, TNFRSF14, TOP1, TP53, TP53BP1, TP63, TRAF2, TRAF7, TSC1, TSC2, TSHR, U2AF1, UPF1, VEGFA, VHL, VTCN1, WHR1, WT1, WWTR1, XIAP, XPO1, XRCC2, YAP1, YES1, ZFHX3, ZRSR2

Column: cd-25-1735_supplementary_table_1_-_7_suppst1.xlsx-Supp_Table4-Gene_alteration_frequencies_in_predicted_responders_and_non-responders_in_immunotherapy-treated_lung_cancer_patients
Genes (17): ARID1A, ARID2, CDKN2A, ERBB4, FAT1, KEAP1, KMT2D, KRAS, MGA, NF1, NTRK3, PDGFRA, PTPRD, PTPRT, SMARCA4, STK11, TP53

Column: cd-25-1735_supplementary_table_1_-_7_suppst1.xlsx-Supp_Table5-Unnamed_1
Genes (16): ARID1A, ARID2, CDKN2A, ERBB4, FAT1, KEAP1, KMT2D, KRAS, MGA, NF1, NTRK3, PDGFRA, PTPRD, PTPRT, SMARCA4, TP53

Column: cd-25-1735_supplementary_table_1_-_7_suppst1.xlsx-Supp_Table5-Unnamed_2
Genes (16): ARID1A, ARID2, CDKN2A, ERBB4, FAT1, KEAP1, KMT2D, KRAS, MGA, NF1, NTRK3, PDGFRA, PTPRD, PTPRT, SMARCA4, STK11
